Paper: PMC5381474
Source: Rummagene, which extracts columns of genes from supplementary tables. Genes are given as human symbols even where the study used another organism, and not in the table's order.

Column: srep05069.nxml--Symbol
Caption: when compared to untreated ones (basal condition): 32 were increased and 4 were decreased (**Table 1**)  Secreted proteins identified by iTRAQ and LC-MS analysis as modulated by different treatments in OA HACsADAMTS1ACANSERPINA3ANXA2ANXA5BGNCOMPCHI3L1CCDC80COL5A1COL6A1COL12A1COL1A2COL6A3CTGFFMODFN1SERPINE2HSP90BHAPLN1LDHALUMOGNMSNPTX3SERPING1PCOLCEPENKPKM2MMP3ABI3BPTNCTHBS1TGFBIVCAM1VIM
Genes (36): COL1A2, PCOLCE, PENK, CHI3L1, COL12A1, VIM, SERPINE2, PTX3, SERPING1, TGFBI, ABI3BP, LDHA, COL6A1, VCAM1, ACAN, ANXA2, ADAMTS1, FN1, HSP90AB1, PKM, FMOD, HAPLN1, MMP3, CCN2, MSN, BGN, CCDC80, OGN, TNC, COL5A1, COMP, THBS1, COL6A3, ANXA5, LUM, SERPINA3
